Paper: PMC5109008
Gene lists read by software from the paper's tables and supplementary files (Rummagene). Names were converted to human gene symbols, whatever the organism studied; row order is not kept.

Column: Data_Sheet_1.docx-0-Region
Caption: Supplementary Table **S1**  Click here for additional data file
Genes (5): QPCT, ELANE, MTR, SLC4A1, ERMAP
